Source: Rummagene, which extracts columns of genes from supplementary tables. Genes are given as human symbols even where the study used another organism, and not in the table's order.

Genes (133): ACHE, SELE, NFE2L2, CHRM4, PYGM, CCL2, HTR3A, SLC6A3, GABRA5, IL2, ODC1, F7, NOS3, CHRM3, E2F2, NCF1, CASP8, MMP3, CHUK, PTGER3, MMP1, GABRA3, CDKN1A, ESR1, E2F1, OPRM1, SLC6A2, ADRB1, MAPK14, PTGS2, JUN, VCAM1, HSPA5, ADRA2C, KCNH2, MAPK1, PRSS1, GRIA2, CCND1, TNF, IL10, HTR2A, DRD1, GABRA2, AHR, PON1, CCNA2, DIO1, MMP9, ADRA1D, CXCL8, SOD1, PDE3A, CHEK1, CYP3A4, OPRD1, CASP9, PLAT, PRKACA, AKR1B1, CHRNA7, DPP4, GSK3B, CD40LG, PIM1, MMP2, HMOX1, IGF2, ICAM1, PTGS1, IFNG, CTSD, IL4, PRKCA, SPP1, ADRA1B, CDK2, MAOB, IL1A, CHRM2, NPEPPS, PRKCB, IL6, PGR, GSTP1, F10, ERBB2, PPARG, VEGFA, HIF1A, NOS2, CDK1, XDH, BIRC5, RXRA, ESR2, CLDN4, GJA1, CHRM1, IRF1, INSR, FOS, RUNX2, NKX3-1, EGFR, ALOX5, MGAM, TMEM219, PLAU, ACP3, CYP1B1, BCL2, MPO, IL1B, MYC, ERBB3, SLC6A4, CAV1, CHEK2, CCNB1, AR, SCN5A, TP53, ADRB2, TGFB1, HSP90AA1, SERPINE1, SIRT1, ADRA1A, PPARA, THBD, GABRA1, F3
Column: 5947304.f1.docx-0-Gene
Caption: Table S1: Compound targets for each component in AM  Click here for additional data file

Genes (140): CHRM2, NKX3-1, PRKCB, VEGFA, IGF2, BCL2, CDK1, KCNH2, TP53, IL1B, OPRM1, MMP2, TGFB1, JUN, CCND1, CDKN1A, GABRA1, ADRA1A, F3, PYGM, PARP1, F10, ERBB2, PTGER3, CYP1B1, MYC, PTGS2, TNF, THBD, CLDN4, ERBB3, CHEK1, AR, TMEM219, NCF1, PPARG, CHRM1, SCN5A, VCAM1, SLC6A2, NOS3, ODC1, PRKCA, ADRB1, BIRC5, FOS, SPP1, ESR1, SLC6A4, GJA1, PLAT, CHEK2, LYZ, PRKACA, CDK2, GSTP1, IL2, ADRB2, SELE, IL10, PRSS1, CXCL8, PLAU, XDH, DIO1, PTGS1, CASP9, MGAM, ESR2, ICAM1, IL1A, ADRA1B, NPEPPS, HTR3A, AKR1C3, MMP3, CHRNA7, MAOB, SERPINE1, CHRM3, MAPK1, ADRA1D, GRIA2, IRF1, CD40LG, OPRD1, ACHE, MAPK14, IFNG, MPO, MMP9, DPP4, CYP3A4, ADRA2C, SLC6A3, PON1, CCL2, MAPK8, CHUK, HTR2A, MET, CCNA2, IKBKB, GABRA3, NOS2, PIM1, AHR, HSP90AA1, E2F1, IL4, CASP8, INSR, EGFR, PPARA, HSPA5, KDR, MMP1, RUNX2, ACP3, GSK3B, F7, CCNB1, CHRM4, E2F2, HMOX1, AKR1B1, NFE2L2, IL6, RXRA, CAV1, HIF1A, CTSD, PDE3A, SIRT1, DRD1, GABRA2, ALOX5, PGR, GABRA5, SOD1
Column: 5947304.f2.xlsx-Sheet1-AM
Caption: Table S2: Screening of common targets for DN and AM  Click here for additional data file

Genes (530): DECR1, ACVRL1, CIC, DCN, EGFR, ANGPT1, UTS2R, RMDN3, EZH2, PRKCE, HLA-DRB1, UMOD, F5, TGFA, TSC22D1, SLC33A1, HDAC4, ENPP1, COL4A1, CYP2R1, MLXIPL, ENTPD1, VCAN, KL, WT1, PACSIN2, LIPC, NELFE, SGK1, CNDP2, LRRC7, HNF1B, CXCR4, LIN28A, NLRP3, APOA5, CDH2, NOS1, UNC13B, NOX5, ZFP36, CST3, CDC42, ATP5F1B, SMURF2, FOXC1, LGALS3, MPO, ANKRD1, SLC12A3, PRKCSH, GLIPR2, NR3C2, CALCRL, MAPK3, HIF1A, LAMB2, NOD2, TLR2, CYP11B2, ROCK1, NCALD, PNO1, PPARA, VDAC1, GHRL, NFKB1, MTG1, IDUA, SPINK1, ADH1B, DCTN4, DEFA3, FABP1, SLC22A3, ERRFI1, MAP2K2, XYLT1, ANGPT2, GFPT1, AGER, ZNF410, PITX2, CCL20, PPARGC1A, APOC1, VDR, GREM1, KNG1, FGF13, PTHLH, ESR1, XYLT2, GIPR, GHR, COL8A1, TBC1D31, MRTFA, MARK2, ST3GAL4, TGFB3, PLG, ALOX12, HNF1A, CARS1, GJA1, AKR1A1, LEP, AGTR1, ADM, CRMP1, SLC22A8, THBD, ARRB1, KCNQ1, JAK2, AQP1, TXNIP, HFE, UCP1, SERPINF1, SMN2, KLF6, AQP5, DOT1L, TGFBR1, PRKCB, BGN, FOXO1, CCN2, CYP4B1, IGF2, TNFRSF11B, MARCHF3, IL6R, CCHCR1, PRSS55, STAT1, NFAT5, PROC, HAVCR1, AGTR2, NR1H3, SQSTM1, NOX3, MMP10, NOX1, MMP12, IL1A, CNR1, SMAD1, MBL2, TNFAIP8, GH1, CXCL9, TNF, SOD1, RENBP, TKT, MMP2, KDR, CDKN2A, LMNA, CYP24A1, NR0B2, PIK3CG, IL6, CASP12, LTBP1, CD44, HMGB1, INPPL1, ABCA1, MLYCD, HCN1, SPZ1, NUP62, SELENBP1, CTNNB1, FHL2, THBS1, APOL1, SERPINE1, VEGFA, IL17A, THG1L, PKD1, ACTN4, PLEKHO1, CXCL11, TFG, EGF, LIMK2, HHEX, SLC2A2, ATM, SERPINB2, APOC3, PIK3CB, RELA, ACACB, PIK3CD, GSK3B, HSD11B2, MDK, TRPC6, BRD2, ANG, TINAG, KRT16, CXCL10, CALD1, VWF, ATP6AP2, NOS2, BEST1, IGF1, HPGDS, HPSE, BMP7, SCD, IL17B, EPO, MMP9, FGF21, FOXP3, BASP1, DEFA1, NUAK1, IL20, GAS6, PTBP1, CREM, PTPN6, ICAM1, IQGAP1, FN1, NFE2L2, CYBB, SNAI1, ZEB2, PTK2B, BMP2, GORASP1, TRDN, TIMP2, G6PD, KMT2A, PSMD9, TXN, SRRM2, IL18, PON1, COX8A, SDC2, EDN1, DDAH2, UTS2, AXL, SIRT1, KLK1, SORBS1, SMAD7, ADD1, SLC2A12, COL8A2, GDF15, MGP, SLC22A6, S100A8, ACE, APOE, ZGLP1, CUBN, ALB, JAK1, PTH, TPD52, COL1A2, VPS51, NAT2, CYP27B1, APOB, CAV1, GFPT2, PTGS2, DAPK2, ITGB3, LRP5, SCAF8, UCP3, CETP, BCR, LYZ, CD2AP, AKR1B1, HSPA5, SUMO4, CNKSR3, MCAM, INSR, DNM1L, MMP7, ALPK1, LPA, DGKH, CRTC1, BCL2, IL1RN, HYOU1, NCF1, SLC5A4, WNK1, MUC1, CDKAL1, PPIG, STAT5B, S100A9, IPCEF1, SELP, TGFBI, CD59, MIF, ISYNA1, ACTG2, SEMA3A, GPX1, FN3K, UTRN, ID2, RIMS2, CNDP1, HSPA1A, RMDN2, UCP2, STAT3, CCR5, IL1B, CD36, TFPI, MEP1B, PCSK1, KHDRBS1, KIRREL1, EDA, DDOST, NPHS2, SOD2, DPP4, HCCS, NOS3, NPY, AGT, HES1, RAMP2, RBMS3, FASLG, SEMA6A, TSPYL2, NPPA, HSPA4, TNFAIP1, MMP24, SLC9C1, EHMT1, PPARD, DENR, CCL2, TGFB1, REN, HSPA1B, LPL, SLC2A1, REM1, HP, SYK, JUN, PFKFB2, TLR4, CAT, ACE2, NCK1, GSTM1, ELMO1, SOS1, STAT5A, HTR2A, PRMT1, PIK3R1, TRPC1, CCL5, SLC22A2, TIMP3, ADIPOQ, IL15, SLPI, PIK3R2, SYBU, RB1CC1, PRSS1, CCR1, ATF6, DRD3, ROS1, RAPGEF5, SLC5A2, RMDN1, CUL5, NTRK1, JAG1, ALDH2, NSA2, PICK1, MYH9, HSPG2, TNFSF10, PIK3CA, PLEKHH2, BMP4, SPARC, TALDO1, HMGA2, KLF2, PTGDS, IL10, LCN2, MAPK1, PDGFA, MT-CO1, DDAH1, NOX4, SMN1, CYBA, IL18R1, SORD, SCAF4, NPPB, SASH1, XBP1, SYT1, GLP1R, MMP3, PNPLA2, IDE, CDKN1A, AXIN2, SCNN1G, RBP4, AQP2, MOK, ADAM17, FLT1, TCF7L2, ADAM10, FABP4, GCG, HMCN1, ADD2, E2F1, RPL36A, MAPK8, HNF4A, VASH1, RPS19, PPARG, HGF, GPX4, SPP1, LTA, ITGA1, EPHX2, GRAP, MAPK14, ESM1, GCK, FGF2, AKT1, NR1H4, DKK1, MMP8, EBI3, CD74, SMAD5, TGFBR2, PTPN1, AOC3, ADAMTS13, ERBB4, SELL, VDAC2, APLNR, GABPA, PTGS1, WFS1, HBA1, SNRNP70, TIMM44, NPHS1, ENG, SFI1, PRH2, CTSB, IRS2, FNDC5, MMRN1, PRSS2, SHBG, IAPP, MTHFR, LRP6, IGF2BP2, CREB1, NOTCH3, FRMD3, SPHK1, PPP1R8, SAA1, CXCL8, CCR2, PTEN, ARRB2, INS, RAB38, GTF2H1, CRISP2, PRKCA, TIMP1, TGFB2, ETS1, ECE1
Column: 5947304.f2.xlsx-Sheet1-DisGeNET
Caption: Table S2: Screening of common targets for DN and AM  Click here for additional data file

Genes (2098): BLZF1, BRD4, BAD, CD27, ACTR3, CREB5, CYP1A2, AKR1B1, CTNNB1, TRAF4, MST1, CCL21, MAD2L2, REG1A, IL19, NR1I2, AREG, FNDC5, LCN2, PARVA, TCF7L2, NSD2, CNDP1, MLXIPL, COL20A1, S1PR1, OSM, DRD4, IGLL1, CRY2, TTC8, RYR3, MORC2, SPON2, HIPK3, SRSF2, BMP6, LRPAP1, MT-CO2, RETN, MUCL3, GSTT1, APOC3, CYP2B6, NR1H3, TSPAN32, BBS7, SLC25A10, STX8, DEFB1, UBC, ZFYVE9, IGFBP1, NRL, SDHB, GNAS, IFNGR1, DUSP2, GFPT2, TNFRSF10C, ADD1, CRYZ, MAP3K21, PDGFA, LAMC1, IRF3, CYP27B1, EIF2AK3, GCLC, C19orf81, TP53RK, RPGRIP1, SHPK, SV2B, RTN4RL1, ANKS1B, ANXA2, CCNE1, TNNT2, ITGA2, KRAS, NAGA, NES, HMGCR, IL7, IFT140, SORCS3, FGFR2, NOTCH1, VWF, ACACB, CYP2J2, XIAP, TBC1D5, SSB, RFC2, PMAIP1, A2M, CXCL13, NPNT, IFIH1, SFTPC, CCN2, SLC35A2, HAMP, ENTPD1, ADRB1, PLEKHF1, RND3, STMN1, PFKFB2, CADM1, SLC25A21, ZNF407, IL2RB, CD28, THBS4, SLC34A1, HLA-DRB4, HPSE, FCAR, CXCL5, CFP, SHANK1, ITGAM, KCNMA1, JAG1, LHX3, BSCL2, EFCAB8, CDK5RAP3, VPS33A, SERPINB7, ACOXL, TRIP10, CDK2, ACP5, GAST, BID, SRD5A2, IL5RA, MAPKBP1, ADA, MAPK8, JAK3, FCGR2B, REN, PLCE1, APLNR, LRP8, TMEM147, CD36, MBP, PTK2, NPHP4, FCGR3B, DEFA3, CCR7, FGF2, PLEKHD1, AICDA, MT-ND4, MAT1A, PKD1L1, IGSF22, BCHE, ACTB, VTCN1, MLN, SKIL, TENM2, EGFL8, CREB1, CHAT, LGALS3, PAK2, SNTA1, SP1, DAG1, CHN2, PROM1, TLR2, CYP1B1, LAP3, AQP5, PARG, CAPN6, NRG3, TAPT1, GH1, MT2A, STAT5B, PPIG, MCL1, DERL2, CCR1, PAQR3, MB, SHROOM3, LAMB2, SOX11, HEXD, POLD1, AGER, SLC12A1, NPY, NAMPT, CD40, IGF1, PPARGC1A, HSPD1, SUCLG2, TSKS, PIK3IP1, IFI27, C10orf71, AHSP, GP6, COL1A1, RAD51B, CFHR3, C1GALT1C1, TNR, CC2D2A, ARF3, SIRT3, FLNA, MIP, AR, SFI1, FAM20C, NOS1, CCNB1, NOTCH3, UBA52, SLPI, GCK, FOXP3, DKK1, ITGB4, SMURF2, PLAUR, EDN1, GPC3, TCF3, CCT4, GGT1, TCF19, DACH1, HIF1A, AKR1B10, NOX4, XPNPEP3, BBS5, EIF2S1, COX4I1, MTMR3, LDHA, CASQ1, ABCB1, ITGB3, CCR2, AMBP, SKP2, DDRGK1, PTH1R, AKT3, ASTN1, DKK3, AGXT, NRP1, ANKS6, SCAF4, MERTK, RGN, TBXT, RPGR, OLR1, CCND2, LBR, HLA-DRB1, ORAI1, CYLD, OGA, SLC6A2, CUX1, APOL4, AZGP1, MCM10, IL13, USB1, TNFRSF6B, MTNR1B, ZNF7, IFNB1, ANGPTL8, MMP8, PROX1, C3, COL7A1, PAX2, SLC22A1, CHPT1, SLC12A3, GCM1, TNFSF10, LDB1, PPM1A, SCG5, GTF2IRD1, INSRR, PAX8, CYBB, FBLL1, HLA-B, ETS1, SPP1, HLA-DQA1, IL23R, HSPB1, ACSL4, MIOX, GPHA2, ST6GAL1, TH, NDST1, NEUROD1, AQP2, GAPDH, SMN1, VAMP1, TGFBR1, ITGAV, ADCY10, MCU, GP2, SCARB1, PSORS1C1, LMNA, KDM2B, UTS2R, WRN, FCN3, CHI3L1, GBE1, OCRL, HELLS, TRABD2B, H3C14, GSK3A, CD55, CRYM, F9, APOA2, UTS2, IGF2R, PRKCSH, REV1, GDNF, AOX1, KIRREL2, AQP11, MMP24, AGPAT2, PTPN11, CCR5, ADNP, KRT19, UPK3A, CTNS, CDH13, TRDN, FGF23, C1GALT1, PLEKHH2, ROCK1, HP, ICAM1, CD79A, TNXB, FYN, CASP12, ALOX12, CDKN2B, ANGPTL2, NCAM1, ANXA3, AGRN, WNT1, ITGA2B, SST, SELL, IL3, CD40LG, RGMA, MASP2, KLF4, CARNS1, TNFRSF19, PRDX6, ARSA, MYOM2, SLC2A10, TXN2, ANGPTL4, PCSK1N, CSF2, HNRNPA2B1, MST1R, ADD2, SPG7, FAM151A, AHI1, CCL8, RAB34, SPINT2, HSD11B2, ENO1, JUN, NOX1, MME, PTPN13, THBS1, PROC, SLC9A1, TRAF3, CCL20, PIGN, CD80, ADH1B, ACADS, NLRP3, DDOST, EGF, DYNC2LI1, SUSD6, ABCC2, CD24, IGFBP3, ADORA1, CFAP44, USF1, PECAM1, HMGB1, MED13L, ROCK2, NAIP, RAMP2, WDR35, LALBA, SLC11A2, BCL2L11, TFF3, CD74, EP300, MTM1, PRKCB, GSTP1, PRPF8, RPGRIP1L, ARG1, SLC2A3, CXCL11, GPX3, GYS1, ASGR1, CEP290, ETFB, TREX1, MPO, ATP6AP2, CISD2, NFKB1, HAS3, MAFB, ACE2, CDK5, NAV3, ASCL2, TNFRSF17, TGFB3, PIGR, KCNJ16, POSTN, C4BPB, IL15, ERCC6, DRD1, FGB, SLC22A11, GJB2, BAMBI, HSPG2, MAPK14, MYL2, CPT1A, KCNJ9, SLC17A5, EHMT2, IRS1, ABCG1, TLR4, NPHS2, APAF1, BTNL2, CHRM2, INPPL1, SORBS1, HNF4A, MEP1B, SPI1, LTA, P2RX7, CDK7, RETNLB, TRAP1, RBMS1, UCP2, AGTR2, PKHD1, DDN, APELA, MEOX2, BLM, JAK2, IDH1, VSTM2B, SDC2, ITGA3, ITPR1, CXCL16, PRCD, SAA2, F7, RBP1, DDR1, CPVL, MGP, SERPINF2, EIPR1, CD69, CAPN10, UPK2, IKBKG, FABP2, ESR2, SMAD6, MS4A1, BBS1, FGA, THSD7A, CASP1, C3AR1, CALB2, CCL28, APOH, PRCP, PTPN3, EXD2, PRKCA, PKD1L2, KIRREL1, DCN, GALNT2, KCNK1, CABIN1, CFTR, CRY1, CABYR, TFPT, PITRM1, PTPN6, IFNG, MT-ND1, FABP1, CLCNKA, GAL3ST1, ELK1, KIAA0753, RPS27A, LTBR, ZMIZ1, TGM2, EDNRB, EEF1D, PAFAH1B3, HDAC6, KRTAP3-3, CDKN1C, PDP1, COG2, CRCP, SYK, RAF1, WDR73, BAZ1B, IGF2BP2, MET, ZNF274, DGUOK, ENSA, RAB7A, HIPK2, CCL26, CASP8, EPAS1, ZNF365, CAT, WWC1, LIF, CELA3B, NLRC4, ALPI, S100A8, NEK8, TFR2, PSMB9, FOS, SERPINC1, CYP21A2, ELMO2, ANKRD29, APEX1, COL4A2, IQGAP1, ZNF236, DNMT3A, PPARG, SLC41A1, PGA4, TNFRSF10A, PIK3C2A, SLC2A1, ROBO1, MMP12, WEE1, NEU1, CD38, NOD1, TXNRD1, UBASH3A, SLIT2, CUL5, XRCC2, APOM, MGAM, LGALSL, SERPINF1, CSF3, PRKACA, ABL2, MDK, TAC1, NFAT5, TAS2R43, PDX1, KITLG, SLC9B1, NRP2, CCL13, CYP11A1, ACVR1, ZMPSTE24, NEDD4L, CMA1, PKD2, LECT2, POMGNT2, TIMM8A, GHRL, KLRK1, OGG1, BST2, SP3, DRD2, DPRX, IGFBP7, FCGR1A, AGT, CFL1, NR4A2, GFER, ERRFI1, PCSK6, JAK1, PAK1, TENM4, SYT3, OAT, TNFRSF1B, IGFBP5, TBX3, ATF2, CERT1, MTHFD1L, SLC9C1, PSMB8, CDK4, ADIPOQ, TAB2, ANG, RBM43, PGM3, HSD3B2, FOXC2, ACKR5, APOC2, STAT4, NOTCH2, REL, ACE, MMP7, COQ9, ACAA1, SMARCA4, L1CAM, CASR, BLNK, CDH22, ATRIP, ERVFRD-1, TNC, DPP4, IGF1R, COMMD5, RAB38, SMAD1, TSLP, SCARB2, CXCL8, C5AR1, XYLT2, NAGLU, TCP1, BMPR2, SLC5A6, ALDH2, IFNL3, CD2AP, C1QA, AMPD3, SLC22A2, MMP3, DDAH1, IL33R, ODC1, MTHFS, TNFSF14, RXRG, FGFR1, NT5E, GALNT3, MAPK10, GRN, AHSG, MFAP4, TNFSF13B, ENHO, RPS15, ITGA5, TNFSF13, GCG, MAF, ABCG2, RNF185, SOD2, CD46, NPR3, SDK1, MAP2K1, CYP2R1, DNAJB11, IL17A, TFE3, SHISA5, MMP9, BMP2, GAS6, SEMA4D, DUOX2, PDGFC, HPRT1, TGIF1, GATC, VLDLR, FABP3, SERPINE1, DPAGT1, TAP2, TACR1, SLC4A1, NEDD4, FOSL1, TPO, MKKS, TRPC6, BMP4, SMAD7, SETMAR, CISD1, PLOD1, YWHAE, PGM1, PGC, GPR146, PAFAH1B1, MFSD11, GZMB, GSR, PLAT, UMOD, SLC35C1, PKD2L1, GCH1, GPT, SLC6A19, LTF, PARP1, MTR, ICOS, IRF8, S100A1, MT-CO1, PON2, NSA2, BMPR1A, ASIC5, CTSK, UCHL1, CDCA7, DCDC2, APLN, PDE5A, LAMA1, NLN, MBD2, SPHK1, P3H4, SLC5A1, BRAF, ATXN10, PRL, CCNL1, SLC22A12, GCLM, H2AX, ACTL7A, STAT3, RREB1, ATP5F1B, REPS1, MRPS15, HLA-DRB3, XBP1, LRG1, CSNK2B, VIM, ADAMTSL1, BCS1L, KCNQ1, ZNF543, INF2, TRPV1, PLSCR3, SRC, LAMA5, ITGA6, BCAR1, DNM3, WDR4, CLDN16, NOD2, ACVRL1, APRT, MDM2, PAX6, FABP5, TWIST1, TLR10, PLAU, MYD88, ANXA5, DRD3, EGR1, ACHE, TBL2, SGK1, HLA-DMA, TNFRSF10D, COG7, CYP2D6, PPARD, RMP64, SCNN1A, GRAP, IL18, NRAS, PRDX1, DMD, NPHS1, MSR1, ZBTB16, MAPK1, CCT8, SLC12A5, KCNJ1, AUH, NPY1R, CALCRL, OGN, RGS1, PLAGL1, BCL2L1, CYP2C19, MFN2, LGALS9, GZF1, SMOX, NSD1, FHL2, INVS, IL21, FAM135A, SERPINA4, TYMP, COL1A2, SLCO1A2, ANKRD1, ESR1, KLHDC7A, LYVE1, ITGA4, TUG1, VCAM1, GCA, TBX18, EIF2AK4, LAMA4, CALCR, MFAP3, C5, RHOD, CCN3, ALK, CD34, RAB8A, SERPINB2, BDKRB1, VPS16, FGFR3, TLR1, RARB, MX1, MYT1L, XCL1, SALL1, GAD2, SLC15A2, ADIPOR1, GLB1, UNC13D, NPPB, SLC67A1, CDKAL1, ANXA7, EFNB2, TNFRSF1A, LEKR1, VTN, KHK, C1D, BMI1, TMPO, LPA, RPS6KB1, CD86, TNF, SOCS3, SFTPD, SLC15A1, APOB, MMP2, COG4, PSTPIP1, COL4A3, CRB2, PSD3, LIN28A, HLA-DPA1, TF, TIMM44, NFATC1, GLRA3, SELE, LSAMP, GIP, TIMP1, TNNI3, CR1, ALB, UBE2V1, HSPA4, IL5, CYP3A5, RNPC3, APOA5, CD2, ATP6V1B1, PIK3CG, IL12A, SQSTM1, RAPGEF5, ADAM10, OPLAH, RAD52, ZFP36L1, PTX3, BSG, MITF, ARRB2, DDAH2, CYP1A1, CDKN2A, MOGS, NID1, RB1, APPL1, LILRB3, WDR62, CCDC68, CPT1C, RELA, PGF, LAMB1, MT-CO3, SCD5, SMAD3, STAB1, VDR, CNDP2, SLC19A3, CDK1, CYGB, MGAT5B, KCNN4, S100A9, GSTK1, CYP2C9, MATN2, G6PD, UHRF1, PF4, CCND3, WT1, VPS33B, CYP11B2, PDPN, CCL4, NPR1, HSP90AA1, NTN1, TLR3, RPS12, PPP3CA, LGALS1, KLK1, TSC22D1, KRIT1, TKTL1, TSC2, CBS, KL, PARK7, TYMS, TAGLN, CRLS1, GZMA, SELP, MTHFR, CYP24A1, TTC39C, IL1B, IL9, RB1CC1, TRIM47, TRA, CD59, BAX, CEP120, MPP7, ABRACL, SH2D4A, H6PD, CD19, PTPN22, SKI, CRHR1, F8, MEP1A, PRKAB1, SCP2, ACTN4, SLC9A3, GP1BA, SSTR2, NDUFB4, AKT1, SLC22A6, FTH1, FDX1, TRIAP1, CETP, NCALD, TBC1D31, TIA1, TRIM65, TNFSF12-TNFSF13, SDC1, CNKSR3, MAP1LC3A, CCL23, BSND, NOX3, ATF6, HRG, HAS2, RAC1, CAMP, HLA-A, CLCN2, PHLPP1, GNB3, VPS39, PLCG1, GIT2, SLC22A5, XYLT1, ELAVL1, CTCF, SLC4A4, E2F1, SMIM13, CRABP2, IL33, MAPK3, ADCK2, S100B, CELA1, SI, MMP14, LCP1, PPARA, LYN, GTPBP4, MC4R, AVP, MT-ND5, CD163, ACTN1, CD226, INPP5E, EGFR, SEZ6L, LAGE3, CLEC12A, SREBF1, NR5A1, CYP3A4, LIPC, ARRB1, CXCL9, HES1, SOSTDC1, SUCNR1, GALNT10, HSPA1A, CISH, HNRNPC, HAVCR1, BTK, MVK, ARHGAP45, ADM5, ZNF423, ORAI3, ELMO1, VDAC1, EIF2A, CASP7, IL1R1, MAP3K5, RNF10, SETD2, AHR, LPL, CCT3, BBS12, CDH1, EZR, TCF4, GSTA1, PLD1, PDPK1, IL12B, CTU1, WHR1, NHERF2, PPOX, CHIA, EDN3, STARD5, SERPINB13, FCER2, IL4, CD209, CYP2A6, SMAD2, RARRES2, TG, KCNJ11, CCN1, CD81, EDNRA, POU5F1, DMRT1, LTA4H, A4GALT, CCT2, ALCAM, TAX1BP3, MMP1, PRKD1, CARD8, CR2, MIF, GCKR, TEC, TNFRSF10B, ITGAE, RHOA, UCP1, KNG1, AGMO, ANXA11, TIMP2, LYG1, IGFBP4, FGF21, PTPN1, HSPA1B, GABRR2, ST6GALNAC2, FBF1, APOC1, SIRT6, APP, PTEN, PDGFD, SLC25A11, NR2E3, AK1, CDH5, IL18BP, CASP9, SEMA3G, FGFRL1, COL3A1, FABP4, RARS1, GREM1, CRBN, PLA2G7, CCL3, CTLA4, SYN2, SPARC, AXL, NDFIP2, CXCL10, NAP1L4, ADRB3, FLT1, BBS10, WIPI2, PTPRO, NTRK1, PLVAP, STAT5A, SLC37A4, HNF1A, BBS4, SCNN1G, PTHLH, CALD1, TBXAS1, GLIPR2, FMN2, IQCB1, COL8A2, ABTB3, PTOV1, PRODH, CAVIN1, HSPB2, GHSR, NOS3, LYZ, ADAMTS13, ADORA2B, BMPR1B, APOA4, EEF1G, SPRY2, UBD, DRD5, FN3K, TNFRSF8, RARA, MT-ND2, TMEM67, PDGFB, ADK, MTTP, CTBP1, TPSAB1, NPHP3, COQ8A, SUV39H2, TAT, MUC1, SLC44A3, MBL2, APOA1, CLCNKB, SMAD5, LEP, SIRT1, NUP107, KCNE1, SLC26A8, CXCR5, HNRNPF, HLA-C, FOXO1, S100A4, IGSF21, SNTB2, CXCR2, TNFSF12, NEU2, PGA3, BCL2, APOL1, F2RL3, MYH9, SMPD3, LRRC7, TBK1, PBX1, MPRIP, ID1, B2M, NEK9, IRF4, C1QC, NOS2, GSTM1, GRAMD2B, HYOU1, IL2RA, CFB, SNAI1, CDK3, IL6, DEFA1, AFF3, HNF1B, ENG, SPINK1, MKI67, LAMP3, SERPINA12, DDC, KCNJ10, GPR55, ITGB1, HAVCR2, ERCC1, CCDC80, SLC2A12, ADAM17, AZIN2, TJP1, ADCYAP1, PLA2R1, FUT9, PKD2L2, PRTN3, GRB2, GLO1, MED25, NR3C2, SAA4, KLF6, F3, FUT4, HSPA1L, TSGA10, ZBED5, YBX1, AVPR2, KIF6, LTBP1, SIK2, HSP90B1, FIBP, FSHB, KDM4D, SCT, CP, PNKP, NAT8, SHBG, SEMA3A, CHRNA1, LAMP2, CA2, DERL1, SIRT4, LIG4, FRMD3, BCAS1, PDLIM5, ASS1, IFT43, TNFSF11, GJA4, ITGAL, NGF, DCC, SMPD1, RHO, COL4A6, ALPK2, F5, PGBD3, CD63, GTF2I, ZYX, CCKAR, TXNIP, PLG, DNMT1, SYVN1, CCL2, SERPINA1, LRP2BP, PKD1L3, CDH11, SAP30BP, IRS2, TRPV4, CXCL12, HDAC4, ELN, UROD, THBD, AGTR1, CLIP2, GJA1, ZFYVE26, DAO, SLC39A8, KANTR, PARL, SOAT1, TNFRSF11B, DVL1, PTGS1, CD84, PCSK2, CMIP, ITGB2, PIK3R1, CYCS, RECQL5, NBEAL2, TNS1, TPRKB, ERBB4, ADIPOR2, IL22, HMOX1, NQO1, CARS1, CASP3, VCAN, GPX4, KIT, ANPEP, ORAI2, DNAJC13, FCAMR, VNN1, CENPA, CLU, TNFAIP1, KDM3B, BAIAP2L1, PON1, NUDC, MEFV, SUMO4, IKZF3, RECK, SDCCAG8, ACTL7B, F2RL1, ACP1, PTGER2, IGFBP2, PDGFRB, IAPP, HRAS, CD4, VCL, GANAB, SLC66A1, LIPA, NLRP2, MICA, PHEX, PRKN, CEBPA, UPK1A, HSPA8, CD79B, BTD, IL6R, FTO, FCGRT, PHLDA2, PTGR3, LY75, WAS, H3-3B, S100A6, RENBP, KLK3, COL4A1, CUBN, PDSS2, EYA1, NDST2, ECE1, NPPA, VAV3, GSS, EPO, CLDN19, PREP, GHR, ACTA2, ASGR2, PDCD1, PRKCD, STAT1, SMURF1, LCN1, DGKE, YAP1, KCNK5, TTC21B, ABCC8, TGFBRAP1, XDH, DXO, SCGB1A1, RYR1, FBLN1, PSMA6, CARMIL1, SCAI, ALAD, C4A, MR1, INS, PXN, KIF3A, TNFAIP8, SASH1, AFP, MT-ATP6, CRP, CNTNAP2, AGPAT1, TKT, PLA2G1B, SOCS1, LCAT, LTC4S, GLA, LIMK1, HAS1, ZFP36, CSF1, GABRR1, CDC42, PLA2G4A, FABP12, SCN7A, IL4R, CTSB, CHIT1, PTCHD3, CYBA, ZEB1, CNR1, IL1RN, CX3CR1, MARK2, UCN3, CEP164, SLC26A4, ATP1A1, PIP5K1C, CD14, FBL, MASP1, CYP20A1, CPOX, TSPYL2, PROCR, CCL25, TSBP1, UNK, TRIB3, DIAPH3, BARX2, CD68, APOE, PNLIP, ACTA1, PROS1, SRGAP2, RTN1, COQ2, CPB2, KRT31, TRIM68, SCAF8, PRKAA2, SLC2A4, RAB27A, SYNPO, TGFB1, HDAC9, RBFOX1, MTRR, LIMK2, TGFB2, TXN, SULT1A1, STEAP1B, NCF2, RAP1B, UFM1, SNRPN, MSRB3, ST3GAL4, LOX, ATP1A2, FIS1, CUL3, ALOX5, RPTOR, METTL23, PLA2G2A, ATP6V0A2, DLC1, UNC13B, DDIT3, GPR158, SHC1, IL11, CLDN1, CFHR1, HLA-DPB1, PICK1, CDK9, RLN2, COL4A5, COX5A, PKDREJ, SLC5A2, INS-IGF2, SCNN1B, P2RX4, PPIA, ITIH4, MMUT, MKS1, ALPK3, TGFBR2, AP2B1, HPX, TAP1, NEFL, WNK1, VPS4B, ILK, PTH, PODXL, AKT2, SLC35A5, FAS, AMH, SMAD4, TNFRSF12A, BMP7, ADM, B4GALT1, TMEM132D, ADAM19, OR52I1, SAMHD1, EFEMP1, PIK3CA, ALMS1, ZEB2, GIPR, UTRN, PSMD9, EXOC7, MRPL23, ADA2, PCBD1, ANGPT2, RNASE3, MEN1, ITGA1, F2, LRP2, JCHAIN, NAT2, CDH20, HGF, SDC4, MAP3K14, PKD1, CDKN1B, KRT23, TRAF1, SLC34A3, CFH, AP2A2, BGN, ZAP70, CTTN, RNLS, NPHP1, MT-ND6, LPAR1, TLR9, AQP1, KCNH7, TSSC4, IFT172, KMT2C, WFS1, SETD7, ARG2, UCP3, WTAP, PRRC2A, GATA3, PML, DES, FN1, PCSK1, CYP4A11, RNF5, EIF3L, PKM, TIMP3, DUSP1, COQ5, SEC61A1, MMP10, ROBO2, IRF5, PCNA, TSC1, TTR, MMP16, ACTG2, SOX9, MOK, AOC3, FCGR3A, FAH, KERA, ATF4, OSCP1, NUP62, RAMP3, CGNL1, CTSA, GALNT18, ALPP, ICAM3, ACTC1, MAEA, PCM1, DGKQ, CHKB, TOP1, CTSC, FMOD, PMM2, MCTP2, GUCY1A1, F10, MAP2K2, PKLR, ICOSLG, TMEM212, ELANE, DNM1L, TUBA1A, RASGRP1, SLC19A2, IRAK4, CDH4, G6PC1, PAPPA, MECP2, ALG12, EPHX2, EXT1, ATL1, H2AC18, VEGFC, SRY, ABCA1, WNK4, HMCN1, CDKN1A, KDR, ZNF175, UFL1, P2RX5, SAA1, AZU1, NLRC5, GDF15, CXCL1, GC, VRK3, TMEM45B, HIPK1, BGLAP, COMT, F2R, F12, RAVER2, PSRC1, IGF2, HFE, SLC2A2, SOX2, PRSS2, LRP1, FOXP2, NPPC, SDCBP, DCAF1, ITGB6, H1-5, FAT1, ALG1, USF2, EEF1A1, SOX17, TP53, SOD1, SGK2, SEPTIN9, ZNF473, SORD, AIRE, SLC2A5, BBS2, MCAM, SLC6A6, RUSF1, FOXO3, KLF15, IL1A, TRAF6, PALM, HBA1, ZFP57, CXCR3, TNFRSF13B, GSN, PDLIM1, LMX1B, NEK1, CARD9, CAP1, TRPC1, HBEGF, FCGR2A, PPP1R15B, MCF2L2, IFNA1, CALCA, CX3CL1, ANGPTL3, PODN, HSPA5, WWTR1, SLC2A9, CA3, ERBB2, SPINK4, TGFBI, CTSG, PRKAG2, TRPM5, IDH2, ANXA1, AIF1, FASLG, RECQL4, POP5, FGF1, POLI, PTAFR, LEF1, VASH1, ANGPT1, GFPT1, KLKB1, TRB, TOMM40, CARTPT, AASS, CCR6, HLA-DMB, CCL5, CCND1, HLA-DQB1, SPPL3, BBS9, ACSM3, ACKR1, CXCR1, PTGS2, IL10, NFE2L2, PTER, PTGIR, C4B, ALOX5AP, MUC16, SLC30A8, FUCA1, PRSS1, STIM1, UBA5, RBL1, AGTRAP, IL1RAPL2, HPSE2, MIA3, TRPA1, SORT1, CXCR6, NOTCH4, DCAF5, SLC3A1, TEK, CCT5, SHOX, AKAP10, OAS1, SLC13A3, CD47, SDC3, RPL37A, FBN1, TYRO3, ENPP1, PRKCZ, ACTR2, VEPH1, CKS1B, MYO1E, TFRC, CLEC4A, RBP4, STAT6, ITLN1, THG1L, HORMAD2, PLXNA1, TET2, FOXP4, ESM1, FLNB, SLC26A3, TNFRSF11A, MTOR, PGA5, GPX1, FAM20A, IFT88, NTS, SLC22A3, PRPSAP1, SMPD2, IRF7, HMGA2, CCK, COL8A1, CLCN5, CA4, PSMB5, TNFSF4, MYOD1, SERPINH1, HTR2A, LEPR, GRIA1, HLA-G, PTGDS, TFAM, DNASE1, EPYC, GPANK1, CD44, INSR, CHGA, ARF6, PREX1, MYC, ATP6V0A4, VIPAS39, WDR19, IPPK, IKZF1, SCGB2B2, VEGFB, CAV1, VAV2, PSAP, COL4A4, DHFR, ANKRD10, COL5A1, CST3, BDKRB2, CCR3, RECQL, RP1, HNRNPH2, CXCR4, DZIP1L, SMARCA2, HHEX, FCN1, KRTAP3-2, VEGFA, TNFRSF25, COL27A1, C1QTNF3, NR3C1, AQP3, ENO2, RIGI, SGK3, BDNF, INPP5D, ABCG8, NOX5, SOD3, MAGI2, PTK2B, LGR4, PTPRC, GIPC1, SUV39H1, DBH, RET, IL2, ADRB2
Column: 5947304.f2.xlsx-Sheet1-GeneCards
Caption: Table S2: Screening of common targets for DN and AM  Click here for additional data file

Genes (48): AKR1B1, HSPA5, SETD2, PTGS2, NFE2L2, CDKN1A, PTGS1, CXCL8, IL6, IL10, MMP2, SPP1, GJA1, PRKCB, SOD1, TGFB1, VEGFA, SIRT1, INSR, THBD, ESR1, PRSS1, BCL2, TNF, CAV1, MPO, IGF2, HTR2A, PPARA, E2F1, SERPINE1, JUN, MMP3, KDR, DPP4, NOS2, CCL2, MAPK1, LYZ, PRKCA, PPARG, IL1B, IL1A, NOS3, EGFR, PON1, MAPK8, MAPK14
Column: JDR2020-5947304.nxml--Gene_name
Caption: intersection of protein targets acting on chemical components and these are related to DN (**Table 2**)  Information on potential targets and the topological attributesVEGFATNFIL-6MAPK1CCL2PTGS2IL-1βNOS3JUNEGFRMAPK8IL-10PPARGCXCL8MMP2ESR1SERPINE1TGFB1SIRT1MAPK14HIF-1αCAV1SPP1MPOMMP3KDRNOS2SOD1NFE2L2GJA1CDKN1AIL-1APRKCAPPARAIGF2PTGS1HSPA5DPP4PRKCBTHBDAKR1B1PON1INSRBCL2E2F1LYZHTR2APRSS1

Paper: PMC7079250
